Paper: PMC7521318
Gene lists read by software from the paper's tables and supplementary files (Rummagene). Names were converted to human gene symbols, whatever the organism studied; row order is not kept.

Column: JCLA-34-e23377-s001.doc-0-Supplementary_Table_S1_Genes_co-expression_genes_with_the_four_lncRNAs_in_the_entire_expression_dataset_Pearson_correlation_coefficient_0_2_P_0_05_n_180_1
Caption: with at least one of the four lncRNAs (coefficient >0.2/<−0.2, P < .05, Table **S1**)  TblS1  Click here for additional data file
Genes (673): ACKR1, ACVR2B, ADAM7, ADGRA1, ADGRB1, ADGRL1, ADIRF, AGBL1, AIRE, AKR1C1, AKR1C2, ALG6, ALKBH1, ANGEL2, ANKRD30A, ANKRD49, ANLN, ANXA11, ANXA6, ARHGAP8, ARHGEF39, ARHGEF4, ARID1A, ARID3B, ARL14EP, ASF1B, ASIC2, ASPM, ASPNAT, ATAD5, ATP12A, ATP1B2, ATP6V0A2, ATXN3L, ATXN7L3B, B4GALNT2, B4GALT4, BCAN, BCL9, BCOR, BEGAIN, BLVRB, BMP3, BORA, BPIFA1, BRCA1, BRCC3, BRD8, BRIP1, BRSK1, BRSK2, C11orf87, C1QTNF1, C1QTNF12, C1orf74, C2CD5, C5orf47, CACNA1B, CALY, CAND1, CAPN7, CATSPERZ, CCDC142, CCDC15, CCDC163, CCDC184, CCDC60, CCDC66, CCKBR, CCNF, CCSAP, CDC23, CDC25A, CDCA4, CDCA8, CDH15, CDH16, CDK2, CEBPB, CENPF, CENPI, CENPK, CEP192, CEP295, CEP83, CFAP46, CFAP47, CFD, CHCHD10, CHEK1, CHRND, CHST8, CIAO2A, CILP2, CIT, CKAP2, CKAP5, CKB, CKMT1A, CKMT1B, CLDN18, CLDN5, CLSPN, CLTB, CNTFR, CNTNAP5, COL23A1, COL26A1, COMTD1, COPB1, COX8C, CPAMD8, CPEB1, CPSF6, CRABP1, CREM, CRH, CRYBA4, CRYGA, CSH2, CT55, CT83, CTXN2, CYP39A1, DAPL1, DCP1B, DCP2, DDX55, DECR1, DEFB112, DEPDC1, DGKB, DHX9, DIDO1, DIRAS1, DKC1, DNAJA4, DOT1L, DPYSL4, DQX1, DRD4, DROSHA, DTL, DUOX1, DUOX2, DUOXA1, E2F7, E2F8, ECEL1, EED, EFEMP2, EGFL7, EID2B, ELP1, ELP4, EPHX3, ERCC6L, ESCO1, ESCO2, ESPL1, ESRRB, ESYT3, ETV3L, EVA1C, EXO1, EZH2, FAM111A, FAM111B, FAM13B, FAM171A2, FAM47A, FANCF, FANCG, FES, FGD5, FGF4, FIGNL1, FKTN, FLG2, FOSL2, FRS2, FST, FTHL17, G2E3, GADD45B, GAGE12D, GAGE2D, GAGE8, GAL, GARIN3, GAST, GATA4, GATA5, GGNBP2, GH2, GINS1, GIPC3, GJD2, GK2, GLCCI1, GLE1, GLT6D1, GNB5, GNRH2, GOLGA6L1, GOLGA6L6, GOLGA8F, GOT1, GPR148, GPR50, GPR83, GPRC5D, GPSM2, GPX6, GRAMD4, GRAPL, GRIN1, GRIN2D, GSC, GSTA3, GXYLT1, H2BW2, HAUS6, HCFC1, HDGFL1, HHIPL1, HIC2, HMMR, HMX1, HNRNPH1, HOXB1, HOXC6, HOXD1, HPSE2, HRH3, HTR2C, HTRA1, ICAM4, ICAM5, ICE2, IFITM2, IFITM5, IFNA2, IFNK, IGF2BP3, IGFBPL1, IGLON5, IL38, ILF3, INCENP, INSYN1, INTS4, IPO9, IQCB1, IQCC, IQCJ, ISYNA1, ITGA2B, JPH1, JPH4, JUND, KATNIP, KCNF1, KCNG1, KCNH2, KCNQ2, KHDC4, KIAA0513, KIF18A, KIF1A, KIF2B, KLK13, KMO, KNTC1, KREMEN2, KRT32, KRTAP10-4, KRTAP19-1, KRTAP19-3, KRTAP19-5, KRTAP20-4, KRTAP24-1, KRTAP27-1, KRTAP4-2, KRTAP4-4, KRTAP5-5, KRTAP6-3, KRTAP9-8, LBR, LCE6A, LCN10, LCNL1, LELP1, LEMD3, LEUTX, LGALS13, LGALS14, LHB, LHFPL4, LIN9, LKAAEAR1, LMNB1, LMNB2, LMTK1, LMX1A, LRIT1, LRRC26, LRRC30, LRTM2, LY6E, MACROD2, MAG, MAGEA10, MAGEA9B, MAGEB10, MAGED4B, MAPK12, MAPRE3, MATCAP2, MATR3, MCM2, MCM8, MCM9, MDH1, MIOX, MMP17, MMS22L, MOG, MPC1, MRE11, MRGPRX1, MROH6, MSGN1, MSH2, MT1X, MT2A, MTF2, MTMR1, MUC12, MUC21, MUCL3, MYF5, MYH1, MYH13, MYH4, MYH8, NANOS2, NASP, NCAPD2, NCAPD3, NCAPG2, NCOA5, NEDD1, NEFH, NFRKB, NGB, NKAIN3, NKX6-2, NME4, NMUR1, NOBOX, NOX3, NPR3, NPTXR, NR1H2, NR4A1, NRG1, NRN1, NTF3, NTN5, NTSR1, NUP107, NUP155, NUP188, NUP37, OCRL, ODF1, OPRL1, OR10G4, OR10G8, OR10W1, OR1L3, OR2A5, OR2AG1, OR2AK2, OR2AT4, OR2C3, OR2G3, OR2L3, OR2L8, OR2T33, OR2T8, OR2V2, OR4A15, OR4A5, OR4C12, OR4C13, OR4C46, OR4F29, OR4K17, OR4M1, OR4Q3, OR4X1, OR51F1, OR52A5, OR52E6, OR52E8, OR52J3, OR52N2, OR5AP2, OR5D18, OR5H15, OR5K3, OR5P3, OR5W2, OR6C3, OR6C65, OR6C75, OR6Q1, OR8B8, OR8D4, OR8H1, OR8S1, ORC2, OTOP3, OTOR, OTUD6A, OXCT2, P2RY4, P3H3, PABIR2, PALM, PARPBP, PASK, PAXIP1, PCBP3, PCSK1N, PDCL, PDCL2, PDE6B, PDILT, PHF21B, PHF6, PLAGL2, PLCH1, PLEKHG7, PNLIPRP2, PNMA8A, PNMA8B, POLA1, POLE2, POLR1F, POTEC, POTED, PPP2R1B, PPP2R2C, PRAMEF10, PRAMEF12, PRDM14, PRDM16, PRELID2, PRIM1, PRMT3, PRPF3, PRPF38A, PRRG3, PRRX2, PRSS16, PRSS21, PSD, PSMA8, PTGDS, PTGER1, PTGES, PTH2, PTP4A3, PUS7L, PYDC1, QRICH1, QSER1, RAB41, RAD51AP1, RADIL, RAMP1, RASAL1, RASD1, RASGEF1A, RAX2, RBL1, RBM12, RBM12B, RBM14, RBMX, RBPMS2, RENBP, RFC5, RFXAP, RGR, RGS21, RHNO1, RIMS4, RNASE11, RNF212, RPAP3, RPL22, RPP25, RRAGD, RRM1, RSPH6A, RUMY1, RUMY2, RUNDC3A, RYR1, SART3, SASS6, SAT1, SATB2, SDK2, SDS, SENP1, SEPTIN14, SERPINI2, SFMBT1, SFPQ, SGO2, SH3RF2, SHC2, SKP2, SLC11A2, SLC12A4, SLC15A4, SLC16A3, SLC18A1, SLC18A2, SLC22A17, SLC22A8, SLC24A2, SLC39A4, SLC46A2, SLC52A1, SLC6A3, SLC7A10, SLC7A4, SLC9A3, SLF1, SLITRK1, SMARCC1, SMC2, SMCHD1, SMIM21, SMIM24, SNCG, SOX1, SOX13, SP8, SPDL1, SPEF2, SPIN3, SPPL2C, SPSB1, SPZ1, SREK1IP1, SRRM3, SSRP1, STIL, STK32C, SUV39H2, SUZ12, SYCP2, SYT2, SYT5, TADA2A, TAF4, TAFA5, TAS2R10, TAS2R7, TAS2R9, TASOR, TBX1, TCERG1L, TCF25, TCHP, TFAP2C, TFAP2E, TGIF2LX, TGIF2LY, THAP12, THOC2, TIMELESS, TLX2, TLX3, TMEM121, TMEM174, TMEM179, TMEM63C, TNNI3, TOP2B, TOPAZ1, TOPBP1, TOX, TPTE, TRIM24, TRIM49, TRIM49D2, TRIM50, TRIM71, TRIM74, TRIM77, TRPM4, TSPYL1, TSPYL6, TTYH2, TUG1, TXNL1, U2SURP, UAP1L1, UBAP2L, UBE2E2, UBE2E3, USP1, USP37, VAPA, VEZT, VIP, VMA21, WDHD1, WDR49, WDR5B, WNK4, XPO7, XRCC2, XRCC3, ZAR1L, ZBED5, ZBED8, ZBTB12, ZBTB39, ZCCHC13, ZFC3H1, ZFR2, ZMYM1, ZMYM3, ZMYM4, ZNF112, ZNF12, ZNF221, ZNF225, ZNF227, ZNF230, ZNF234, ZNF235, ZNF266, ZNF273, ZNF283, ZNF343, ZNF384, ZNF445, ZNF45, ZNF530, ZNF589, ZNF599, ZNF605, ZNF681, ZNF687, ZNF705A, ZNF705D, ZNF740, ZNF780B, ZNF782, ZNF792, ZNF84, ZNF98, ZWILCH
